Source: Rummagene, which extracts columns of genes from supplementary tables. Genes are given as human symbols even where the study used another organism, and not in the table's order.

Genes (6): AGRN, AHSA1, AXIN1, CTSB, RANGAP1, SRCAP
Column: 40246_2015_58_MOESM8_ESM.docx-0-Unnamed_0

Genes (508): AAGAB, ACKR1, ADAM15, ADAMTS1, ADAMTSL1, ADAT3, ADGB, ADM2, ADORA2B, AGL, AGTR1, AHCYL1, AK5, AKIRIN2, AKR1E2, AKTIP, ALAD, ALG9, ANKRD31, ANP32D, ANTKMT, ANXA2, ARHGAP35, ARHGAP42, ARHGDIB, ARID1B, ARL6IP5, ARMC5, ARMH3, ASCC3, ASPA, ATG14, B9D2, BAHCC1, BARX1, BATF3, BCL2A1, BCL7B, BDNF, BLTP3B, BLVRA, BNIP1, BORA, BRF1, BTF3L4, BTG3, BTNL8, BUD23, BZW1, C11orf68, C14orf180, C16orf82, C17orf107, C17orf75, C18orf32, C19orf73, C1GALT1, C2CD5, C2orf15, C6orf141, C9orf152, C9orf43, CACNA2D4, CAMK1G, CAMKK2, CANX, CAPNS1, CAPRIN2, CARTPT, CASP10, CASR, CCDC110, CCDC17, CCDC175, CCDC24, CCDC39, CCDC88C, CCN1, CCNJ, CCNP, CCR5, CD177, CD34, CD82, CDH23, CDK2AP1, CDK5RAP1, CDK8, CEACAM21, CEP89, CFAP418, CHCHD4, CHCHD6, CHI3L2, CHRNB3, CHST2, CHST8, CIART, CIMAP1B, CLDN12, CNR2, CNTN1, CNTN2, COG8, CORO1A, CPNE2, CPOX, CPQ, CT45A5, CTXN2, CXXC5, CYTL1, DCTN5, DDIT4L, DDX52, DEFB132, DGCR2, DIAPH3, DIO2, DNAJB12, DPM1, DUSP11, DUSP6, DYDC2, DYNC1LI1, EAPP, EBF4, ECE2, EFHC2, ELANE, ELAVL2, ELOVL4, EML3, EPM2AIP1, ERCC3, ERCC5, ERMN, ERMP1, ERRFI1, ETAA1, ETV3, EZR, F2RL1, FADS1, FAM20C, FAM3D, FARP1, FBXL15, FBXL7, FCRL6, FEZF1, FGF14, FGFR3, FH, FLVCR1, FUBP3, GALNS, GAPDH, GAREM2, GATA2, GATAD2B, GBE1, GCGR, GCNT1, GDF11, GEM, GNG4, GP1BA, GPR153, GPR63, GPSM1, GRAMD1B, GREM1, GRIN2B, GRIN3A, GTPBP2, H2AC1, H2BW1, H4C4, HDGFL2, HES3, HFE, HNMT, HPR, HROB, HSD17B3, HYCC2, HYKK, IDI1, IDI2, IGFBP5, IGSF9B, IKZF2, IL10, IL17D, IL20RB, INSM1, INSRR, INTS12, IP6K2, IQSEC1, IRF2BPL, IRF7, ITGA7, JAML, JUP, KANSL1L, KCNG1, KCNJ14, KCNK10, KCNK4, KCNN2, KDM3B, KIAA1614, KIF13B, KIF14, KIF20A, KLF9, KMT5B, L3HYPDH, LAG3, LAIR2, LAMA5, LARGE1, LCE6A, LCN10, LDLRAP1, LENEP, LGALS8, LIN7B, LPCAT1, LRP3, LRRC15, LRRC38, LRRC41, LRRC47, LRRC69, LRRTM4, LRTM2, LSS, LURAP1L, LYPD6B, MALSU1, MAP3K10, MAP3K7CL, MAPK6, MBD1, MBP, MCF2L2, MCL1, MCM9, MCMDC2, MEA1, METTL16, MIA, MICAL2, MICU2, MIOS, MKKS, MLST8, MON1A, MOSPD3, MOV10L1, MPG, MRPL23, MRPL40, MRPS10, MRPS22, MS4A10, MSANTD4, MSI1, MTFR1, MUC16, MVB12A, MYH14, MYL6B, MYO10, N4BP2L1, NAA11, NAA38, NAAA, NARF, NAT9, NAV1, NCF4, NDUFB6, NEU4, NFATC2IP, NFKBIA, NLGN2, NLRP2, NOBOX, NOSTRIN, NPC2, NPM1, NR2C2, NSMF, NTM, NUDCD1, NUDT7, OBSCN, OBSL1, ODAD4, OPCML, OPRM1, OR2C1, OR2G6, OR52B4, OR5M10, OR5W2, OR6C76, OR6M1, ORAI2, OSBPL3, OSMR, PARM1, PBLD, PCBP4, PCDHAC1, PCF11, PCP4L1, PDCD1LG2, PDE1C, PDE5A, PEX11A, PFKM, PGCKA1, PGPEP1L, PGS1, PHTF2, PHYHD1, PIEZO1, PJVK, PLCZ1, PLEKHF1, PLSCR5, PLTP, PMEPA1, PNMA5, PNOC, PNPLA6, POLD2, POMC, PPFIA3, PPM1N, PPP1R15A, PPP2R2C, PPP2R5C, PRAMEF12, PRKCZ, PRRG2, PRSS41, PRSS58, PSMA1, PSMC3IP, PSMD1, PSME3IP1, PTAR1, PTGR3, PTP4A3, PTPN5, PUS3, PWWP3B, RAB26, RAD51AP2, RAD51C, RARA, RCC1L, RCOR3, RDH10, REXO1, RFX1, RGS12, RGS7, RHOF, RHOV, RILPL2, RNASE1, RNF169, RNF31, RNF41, RP1L1, RPL24, RPRML, RRAGB, RRAS2, RTL5, RTN4, RUFY3, SAMD4A, SAMD9, SARS2, SBSN, SCAPER, SCD5, SCGB1D2, SERPINB13, SERPINH1, SFRP2, SGCD, SGPP2, SH2B1, SH3BP2, SHANK2, SHISA7, SHLD1, SIAH1, SIX3, SLAIN1, SLC22A1, SLC26A5, SLC26A6, SLC26A7, SLC2A6, SLC39A3, SLC46A1, SLC9A5, SMAD1, SMAD7, SNX11, SORBS1, SOX6, SPAG7, SPANXN4, SPATA12, SPSB1, SREK1, SRGAP3, ST8SIA3, STK32A, STPG2, STX4, SV2C, SWSAP1, SYT9, TACR3, TADA3, TAF11, TAF1C, TANK, TAS2R16, TASL, TCEANC, TCF7L1, TCF7L2, TCN1, TECTB, TENT5C, THY1, TIMM10, TINAG, TMEM120A, TMEM179, TMEM205, TMEM40, TMEM44, TNFAIP8L2-SCNM1, TNRC6A, TOMM7, TOPAZ1, TRAF3IP2, TRAK2, TRAPPC4, TREML1, TRIM32, TRIM54, TRIM7, TRPC4, TRPT1, TSEN15, TSPAN1, TSPAN9, TSR3, TTC38, TXNDC9, UEVLD, UHRF2, USP21, VHL, VPS53, WDR37, WIZ, WNT3A, WNT8A, YBX2, YIPF2, ZBBX, ZBED8, ZC3H11D, ZC3H12B, ZDHHC13, ZFR2, ZFTA, ZFYVE21, ZNF19, ZNF22, ZNF24, ZNF331, ZNF37A, ZNF441, ZNF454, ZNF485, ZNF721, ZNF773, ZNF778, ZNF883, ZNRF2, ZSWIM5
Column: 40246_2015_58_MOESM1_ESM.xlsx-d_5__resVSsus-Unnamed_1

Genes (727): ABCB4, ABHD12, ABI3BP, ABTB2, ACAN, ACBD6, ACTRT3, ADAD2, ADAT3, ADPRM, AGRN, AGTR2, AKAP11, AMDHD2, AMIGO2, AMMECR1L, AMPD1, AMTN, ANKDD1A, ANKMY1, ANKRD24, ANKRD33, ANKS1B, ANO4, ANO8, AOC3, AP1S3, AP2B1, AP3B2, APC2, APCDD1, APOL2, AQP1, ARHGAP22, ARHGEF11, ARSB, ARSD, ASB2, ASPH, ASPNAT, ASXL2, ATP1A4, ATP8A1, ATP8B3, ATPSCKMT, ATXN7L1, B3GALNT1, BANK1, BCL2L13, BCL6B, BICDL2, BLOC1S1, BMP10, BMP2K, BMP3, BOLA1, BRD1, BRMS1, BST1, BTBD18, BTBD8, BTN2A1, BTN3A1, C11orf65, C15orf40, C19orf12, C19orf25, C19orf33, C1orf185, C1orf35, C21orf91, C2orf81, C3, C4orf36, C8orf34, C9orf72, CA12, CA5A, CABP1, CACFD1, CACNA1G, CACNG6, CALHM3, CALHM5, CALY, CANT1, CARF, CASP10, CASP8AP2, CATSPERZ, CBARP, CCDC158, CCDC175, CCDC183, CCL17, CCN4, CCNP, CCPG1, CCR4, CD177, CD276, CD80, CD93, CDC20, CDC25A, CDCA5, CDHR3, CDK6, CDRT4, CDT1, CEACAM5, CEND1, CEP97, CERK, CERS4, CFAP119, CFAP47, CHI3L2, CHRNA2, CHST15, CHST8, CIB4, CITED2, CLDN5, CLEC7A, CLN6, CMTM6, CNIH4, CNPPD1, COL13A1, COL9A3, COQ2, CORO1B, COX18, COX20, CPEB2, CPLX2, CPSF2, CRB1, CRBN, CREM, CRLF1, CRYBG2, CSF3R, CTNNA3, CTSG, CTSS, CTXN3, CXCL11, CXCR5, CYLC2, CYP11A1, CYP1B1, CYTL1, DAZL, DCLK2, DCLRE1C, DDIT4L, DEFB124, DGKA, DHRS12, DHX37, DIP2A, DIPK1C, DLX5, DLX6, DMPK, DMRT1, DMRT2, DNA2, DNAAF4, DNAH12, DNAH14, DNAH6, DNAJB13, DNAJC11, DNAJC4, DNAJC5, DNASE1L3, DNMT3A, DNPEP, DOCK8, DOK2, DOK6, DPYSL5, DSP, DTHD1, DTL, DUSP14, DYNLRB1, ECEL1, EFCAB13, EFHB, EIF6, EMC10, EML5, EMP1, EPB41L5, EPHA5, EPN2, EPPK1, EREG, ETAA1, EVX1, EYS, F10, FABP12, FAM131A, FAM133A, FAM163A, FAM20C, FAM217B, FAM47E, FASN, FAT3, FBRSL1, FCGR2A, FEZF1, FIMP1, FIRRM, FLRT1, FOXL1, FPGS, FSHB, FSIP2, FZD5, GABRD, GAK, GALNT1, GALNT5, GALR3, GALT, GATA2, GATC, GCNT2, GDNF, GGT6, GIMAP8, GINM1, GIP, GJA10, GJB7, GLI3, GLIS1, GLO1, GLP1R, GLRX2, GLT6D1, GM2A, GNAS, GNAZ, GOT2, GPR142, GPR150, GPR161, GPR75, GPRIN2, GPX6, GRIA4, GSC, GSTA3, GTPBP2, GUCA1C, GYG1, H2AZ2, H2BC14, H2BC17, H4C13, HACL1, HAS1, HCN1, HEY1, HGF, HIC1, HLX, HMSD, HNRNPK, HOXA9, HOXD4, HS3ST3A1, HSDL1, HUS1B, HYI, ICA1L, ICAM1, IDI1, IFT22, IGF2BP3, IGFN1, IKBKE, IKZF4, IKZF5, IL12RB1, IL17F, IL17RA, IL17RE, IL1A, IL1RAP, IL22RA1, IL22RA2, IMPA1, INSL6, IQCF2, IRAG2, IRF8, IRS2, ITGAM, JDP2, JMJD8, JOSD1, KARS1, KBTBD8, KCNE5, KCNN2, KCTD20, KDM2A, KDM4A, KIF1B, KLF4, KLHL14, KLHL29, KLHL35, KLHL5, KRT5, KRTAP20-1, L3HYPDH, LAIR2, LAMA5, LBX1, LCN12, LDLRAP1, LELP1, LETM1, LIPM, LRRC25, LRRC70, LRTM3, LTBP1, LY75, LYLDT1, LYPD5, LZTS2, MACF1, MAD1L1, MAEA, MAGEC3, MAML2, MAN1A1, MAP3K2, MAPK13, MARCO, MB, MBOAT2, MBP, MC1R, MCC, MCMDC2, MCPH1, MEIOC, MEN1, METTL16, METTL18, METTL25, METTL9, MICALL2, MISO1, MLLT1, MLXIP, MOCS2, MORC2, MRGPRX4, MRPL18, MRPS34, MSI2, MSS51, MT4, MTFR1, MUC12, MUC16, MUC2, MXRA8, MYBL1, MYO10, MYO1C, MYO1H, N4BP2L2, NAALAD2, NACA2, NAP1L5, NAXD, NCF2, NDST2, NECAB3, NEK1, NHERF2, NHSL1, NIM1K, NKIRAS1, NKX3-1, NLE1, NOD2, NPAP1, NPAT, NPLOC4, NPRL3, NPS, NR3C1, NR4A3, NRG3, NRTN, NRXN3, NTPCR, NUDT16, NUP58, NXPE3, NXPH3, NYAP2, OAF, OAS3, OBI1, OBSCN, OCIAD1, ODAD4, ODF1, OIT3, OMG, OR10AD1, OR1L1, OR2B2, OR2Y1, OR52N4, OR56A5, OR6P1, OR6V1, OR7G2, OR9Q2, ORAI3, OSGEPL1, OXCT1, PABIR3, PACSIN1, PADI2, PALM3, PAMR1, PARD6G, PATE4, PATL2, PAX4, PAX5, PCDH8, PCNX3, PCNX4, PDCD11, PEBP4, PELI3, PEX26, PGLS, PGM2L1, PGR, PHGDH, PHRF1, PHTF2, PIH1D2, PIK3AP1, PJVK, PLA2G7, PLCG2, PLCH2, PLPPR2, PLSCR1, PLXNA1, PNPO, POGLUT3, POT1, PPDPF, PPHLN1, PPID, PPP1R1B, PRDM16, PRDM5, PRIM2, PRIMPOL, PRKAR1A, PRKCH, PRND, PRR12, PRR14, PRR15, PRR29, PRRC2C, PRRT4, PRSS41, PSMB11, PSMB5, PSME4, PSMG3, PSTPIP2, PTH1R, PTPRT, PTTG2, PYHIN1, RAB1A, RAC3, RAD1, RAD51C, RAF1, RAI14, RALY, RASGRP1, RBM12, RD3, RELL1, RGS19, RILP, RIOK1, RIT2, RNASEK, RNF10, RNF135, RNF212, ROM1, RPS5, RRAGA, RRAS, RRS1, RSBN1, RSKR, RSPH9, RSRP1, RTN1, RTN3, RTP4, RTRAF, S1PR3, SACK1A, SACK1E, SBK3, SCAF4, SEBOX, SEC23B, SEPHS2, SERINC1, SERINC3, SERPINA12, SERPINB10, SERPINB11, SERPINB7, SERPIND1, SERPINF1, SETD1B, SETD9, SGCD, SH3RF3, SHANK2, SHARPIN, SIGLEC12, SKIC8, SKOR1, SLC17A3, SLC22A10, SLC22A11, SLC22A13, SLC34A2, SLC35A2, SLC38A12, SLC52A3, SLC60A2, SLC66A1, SLC7A1, SLC7A8, SLF1, SMARCC1, SNAPC4, SNRPA1, SNX14, SNX3, SOAT1, SORCS2, SOX17, SOX4, SP2, SPACA4, SPATA3, SPHK1, SPMIP7, SPN, SPOUT1, SPR, SPTA1, SPTBN5, SRCAP, SRPK1, SSC5D, STARD9, STIL, STK24, STOX2, SUMF2, SYNRG, SYT15, TACC2, TAGLN2, TARBP2, TBC1D10C, TCN2, TCTN1, TEDC1, TEKTIP1, TENT5C, TESMIN, TET3, TEX261, TGM5, TGM6, THAP4, THSD7A, THYN1, TIAM2, TIGD3, TIMMDC1, TJAP1, TK2, TM2D3, TM6SF1, TMCC3, TMEM121B, TMEM123, TMEM132A, TMEM14A, TMEM150C, TMEM175, TMEM176B, TMEM218, TMEM219, TMEM223, TMEM242, TMEM44, TMEM51, TMEM53, TMPRSS13, TMPRSS2, TMPRSS5, TNFRSF13C, TNFSF11, TNFSF13B, TNS3, TOP1, TP53AIP1, TPD52, TRAF2, TREX2, TRIM35, TRIM68, TRPM3, TRUB1, TSHZ2, TTC28, TTF1, TTI1, TTLL10, TTLL12, TTN, TTYH3, TUT7, TXNDC9, UBE2D4, UBE2E1, UBE2T, UBTD1, UBTD2, UNC80, USP2, USP21, USP31, USP50, VPS37C, VPS39, VSIG2, VWA1, VWDE, WARS2, WDR24, WDR83OS, WEE1, XRCC2, YRDC, ZBBX, ZBTB17, ZBTB24, ZBTB39, ZBTB4, ZBTB42, ZC3H4, ZC3H6, ZDHHC20, ZDHHC8, ZFAND2B, ZFTA, ZHX2, ZIM3, ZNF124, ZNF177, ZNF181, ZNF20, ZNF239, ZNF248, ZNF268, ZNF280D, ZNF365, ZNF384, ZNF469, ZNF473, ZNF517, ZNF518B, ZNF541, ZNF546, ZNF586, ZNF654, ZNF672, ZNF684, ZNF721, ZNF764, ZNF837, ZNF883, ZNHIT3, ZPBP, ZSCAN9
Column: 40246_2015_58_MOESM1_ESM.xlsx-d_5__susVSres-Unnamed_1

Genes (326): AAGAB, ACTL6A, ADAM15, ADAMTSL1, ADGB, ADORA2B, AGL, AGTR1, AIG1, AKAP10, AKIRIN2, ALG9, ANP32D, ANTKMT, ANXA2, ARHGAP35, ARHGEF26, ARID1B, ARMH3, ASTL, ATG14, ATP6V1D, B3GAT1, B9D2, BAHCC1, BARX1, BATF3, BCKDHB, BCL7B, BFAR, BLVRA, BNIP1, BRF1, BTF3L4, BTG3, BTNL8, C14orf180, C18orf32, C2CD5, C9orf43, CACNA2D4, CAMKK2, CAPNS1, CASR, CCDC175, CCDC24, CCNJ, CD7, CD82, CDH23, CEACAM21, CFAP418, CHCHD4, CHCHD6, CIART, CLASRP, CLDN14, CLK1, COG8, CPQ, CTXN2, CXXC5, CYTL1, DGKA, DIO2, DPM1, DSP, DUSP6, DYDC2, EAPP, EML3, EPM2AIP1, ERCC3, ERCC5, ERMN, ERMP1, EZR, F2RL1, FADS1, FBXL15, FBXL7, FEZF1, FGD4, FGF19, FGFR3, FH, FLVCR1, FSIP2, FUBP3, GAPDH, GATAD2B, GBE1, GCGR, GCNT1, GCNT2, GDF1, GLRX3, GNA15, GNG4, GPR153, GPR63, GPSM1, GRAMD1B, GREM1, GRIN2B, GRIN3A, GRINA, H4C4, HAMP, HDGFL2, HNRNPF, HNRNPM, HOXB13, HPR, HROB, IGSF9B, IL10, IL20RB, IMPDH2, INSRR, IP6K2, IQSEC1, IRF2BPL, KANSL1L, KCNG1, KCNG4, KCNJ6, KCNK4, KCNN2, KCNRG, KIF14, KMT5B, KNG1, L3HYPDH, LCE6A, LCN10, LENEP, LGALS8, LIN7B, LRRC15, LRRC38, LRRC47, LRRC69, LRTM1, LRTM2, LSS, LYPD6B, MALSU1, MAP3K10, MAP4, MBD1, MBP, MCF2L2, MEA1, MGST1, MKKS, MLST8, MON1A, MOV10L1, MPG, MRPL23, MRPL40, MSRA, MUC16, MVB12A, MYL6B, NAA11, NAAA, NDUFA7, NDUFB6, NEU4, NFKBIA, NIBAN3, NLGN2, NLRP2, NPM1, NR2C2, NUP37, NXN, OBSCN, ODAD4, OPCML, OR10K1, OR10X1, OR2C1, OR2G6, OR52B4, OR5M10, OR5W2, OR6C76, ORAI2, OSBPL3, OTUD5, PARM1, PAX5, PAXX, PBLD, PCBP4, PDCD1LG2, PDE1C, PDK2, PGBD1, PGCKA1, PGPEP1L, PHACTR1, PIEZO1, PIH1D1, PLCZ1, PLEKHG7, PLPP1, PLSCR5, PMEPA1, PNMA5, PNOC, PNPLA6, POLD2, PPFIA3, PPM1N, PPP1R1A, PPP2R2C, PRAMEF12, PRPF4, PRPF40A, PRR5L, PSMA1, PSMC3IP, PTAR1, PTP4A3, PTPN5, PWWP3B, RARA, RCOR3, RFX7, RGS7, RILPL2, RNASE1, RNF31, ROPN1, RP1, RPRML, RRAGB, RRAS2, RTL5, RTN4, SAMD9, SARS2, SBSN, SCD5, SCGB1D2, SERPINB13, SERPINH1, SFRP2, SGCD, SGPP2, SGSM3, SH2B1, SH3BP2, SHISA7, SIAH1, SIX3, SIX5, SKP2, SLAIN1, SLC26A5, SLC26A6, SLC26A7, SLC6A3, SLC9A5, SMAD1, SMCO3, SNX11, SOX6, SPAG8, SPANXN3, SPANXN4, SPSB1, SREK1, SRGAP3, SRRM4, ST8SIA3, STK35, SURF6, SV2C, SWSAP1, TAAR9, TADA3, TAS2R16, TASL, TAX1BP1, TCEANC, TCF7L2, TIMM10, TMEM120A, TMEM179, TMEM205, TMEM215, TMEM44, TPD52L3, TRIM32, TRIM7, TRPC4, TSEN15, UNC13D, UQCRQ, USP21, VCAN, VHL, WDR37, WIZ, WNT3A, WNT8A, YBX2, ZBBX, ZC3H12B, ZDHHC13, ZFR2, ZFTA, ZFYVE21, ZNF12, ZNF177, ZNF22, ZNF37A, ZNF773, ZNF778, ZNRF2, ZYG11B
Column: 40246_2015_58_MOESM1_ESM.xlsx-d_pnt_c_resVSsus-Unnamed_1

Genes (353): ABLIM2, ABTB2, ACAN, ADAM17, ADGRG6, ADPRM, AGRN, AGTR2, AHDC1, AMIGO2, ANKDD1A, ANKRD24, ANKS1B, ANO4, ANO8, AP1G1, AP3B2, AP5Z1, APC2, APCDD1, APOL2, APPL1, ARHGAP42, ARMC5, ART5, ASXL2, ATP1A4, ATP8B3, BACE2, BCL2L13, BCL6B, BICDL2, BRD1, BRMS1, BST1, BTBD18, BTBD8, C11orf65, C21orf91, C2orf81, C3, C4orf36, C5orf47, CA12, CABP1, CACFD1, CASP10, CASP8AP2, CBARP, CCDC183, CCL17, CCPG1, CCR4, CD34, CDC20, CDCA5, CDHR3, CENPW, CEP170B, CEP97, CERK, CERS4, CFAP47, CHEK1, CHRNA2, CLDN5, CLXN, CNIH4, COL13A1, COX18, CPEB2, CR1, CRB1, CREM, CTNNA3, CTXN3, CXCL9, CXorf58, CYP1B1, DAD1, DCLRE1C, DCUN1D2, DENND4B, DGKA, DHRS12, DMRT1, DNA2, DNAH12, DNAH6, DNAJB13, DNAJC11, DNAJC4, DNAJC5, DNMT3A, DNPEP, DPYSL5, DTYMK, DUSP14, DYNLRB1, EFHB, EPPK1, EYS, F10, FAM217B, FAM241A, FAM47E, FBRSL1, FBXO41, FEZF1, FIMP1, FLRT1, FNTB, FOXF2, FTMT, FYN, GALNT1, GATA2, GIMAP8, GIP, GLB1L, GLI3, GLIS1, GLO1, GLTPD2, GNAZ, GPR150, GPR161, GPRIN2, GRIA4, GRPR, GSC, H2AZ2, H2BC14, H4C13, HINT2, HLX, HMSD, HNRNPK, HOXA9, HSD11B1, HSDL1, HUS1B, ICAM1, IGFN1, IKBKE, IL12RB1, IL17RE, IL1A, IL22RA2, ING4, INSL6, IQCE, IRAG2, IRAK3, IRS2, ITGAM, JDP2, JRKL, KCTD20, KDM2A, KDM4A, KLF4, KLHL29, KLHL35, KRAS, KRT222, LAIR2, LAMA5, LBX1, LELP1, LRCH3, LRCH4, LRTM3, LY75, MAD1L1, MAEA, MAGEC3, MAML3, MATR3, MB, MCC, MEIOC, METTL9, MORC2, MRPL1, MTCL2, MUC12, MUC16, MYO10, N4BP2L1, N4BP2L2, NADSYN1, NAV1, NAXD, NHSL1, NKIRAS1, NLRP14, NLRP6, NOD2, NPLOC4, NR3C1, NR4A3, NRTN, NTPCR, NUDT16, OBSCN, OR9Q2, ORAI3, OSGEP, PABIR3, PAMR1, PARD6G, PATE4, PAX4, PCNX4, PEX26, PGLS, PHETA1, PHRF1, PHTF2, PID1, PIK3AP1, PKN3, PLCH2, PLCL2, PMM1, POU2AF2, PPDPF, PPID, PPP1R27, PRIMPOL, PRKAR1A, PRLH, PRR12, PRR14, PRR29, PRSS41, PSMB11, PSMD6, PSMG3, PYY, RAC3, RAF1, RASGRP4, RBM12, RIT2, RNF10, RNF135, RNF212, ROM1, RPL26L1, RPS5, RRAS, RSBN1, RSPH9, RUNX2, SACK1A, SACK1B, SACK1E, SCAF4, SEBOX, SETD1B, SLC12A1, SLC34A2, SLC60A2, SLC61A1, SLC6A13, SLC7A1, SLC7A8, SLC8A3, SMAP2, SMARCC1, SNX3, SORCS2, SOX17, SP2, SPHK1, SPMAP1, SPON2, SPR, SPTA1, SPTLC3, SRD5A3, STARD9, STIL, SYNRG, TACC2, TCTN1, TEKTIP1, TEX261, TGM6, THAP4, THYN1, TIAM2, TIGD3, TIGD5, TIMMDC1, TJAP1, TK2, TM2D3, TMCC3, TMEM132A, TMEM150C, TMEM218, TMEM219, TMEM44, TMEM51, TMEM95, TMOD2, TMPRSS2, TNRC18, TP53AIP1, TRAF2, TRIM33, TRIM68, TRPM3, TRRAP, TSHZ2, TSPO, TSTD1, TTC28, TTLL10, TTN, TTYH3, TUFM, UBE2T, UBTD1, UBTD2, UBXN2A, USP50, VIP, VPS39, VWA1, VWDE, WDR24, WEE1, YRDC, ZBTB17, ZDHHC8, ZFTA, ZNF124, ZNF20, ZNF384, ZNF469, ZNF473, ZNF518B, ZNF546, ZNF560, ZNF586, ZNF654, ZNF672, ZNHIT3, ZPBP
Column: 40246_2015_58_MOESM1_ESM.xlsx-d_pnt_c_susVSres-Unnamed_1

Genes (506): AAGAB, ACKR1, ACTL6A, ADA, ADAM15, ADAMTS1, ADAT3, ADGB, ADM2, ADORA2B, AGL, AGTR1, AHCYL1, AK5, AKAP10, AKIRIN2, ALAD, ALG9, ANKIB1, ANTKMT, ANXA2, AP3B1, ARHGAP35, ARHGAP42, ARHGDIB, ARID1B, ARK2C, ARL6IP5, ARMC5, ARMH3, ASCC3, ASPA, ASTL, AUNIP, B3GAT1, B9D2, BAHCC1, BARX1, BATF3, BCL2A1, BCL7B, BDNF, BLVRA, BNIP1, BORA, BTF3L4, BTG3, BUD23, BZW1, C16orf82, C17orf107, C18orf32, C19orf73, C2CD5, C6orf141, C9orf43, CACNA2D4, CAMK1G, CAMKK2, CAPNS1, CAPRIN2, CAPZA2, CARTPT, CASP10, CASR, CCDC110, CCDC175, CCDC18, CCDC24, CCDC39, CCDC88C, CCN1, CCNJ, CCNP, CCR5, CCRL2, CD177, CD34, CD82, CDH23, CDK2AP1, CDK5RAP1, CEACAM21, CEP192, CEP89, CFAP418, CHCHD4, CHI3L2, CHST2, CHST8, CLDN12, CLN5, CNR2, CNTN1, CNTN2, COG8, COL8A2, CORO1A, CPQ, CRYBB1, CT45A5, CTXN2, CUEDC2, CXXC5, CYTL1, DACT3, DCP1B, DCTN5, DDIT4L, DGCR2, DIAPH3, DIO2, DNAJB12, DNAJB7, DPEP1, DPM1, DPP10, DSP, DUSP6, DYDC2, DYNC1LI1, EAPP, EBF4, ECD, EEF1AKMT3, EFHC2, ELANE, ELAVL2, ELOVL4, EML3, ENGASE, EPDR1, EPM2AIP1, ERCC3, ERCC5, ERMN, ERMP1, ERRFI1, ETV3, EXOSC6, EZR, F2RL1, FAM20C, FAM3D, FARP1, FBXL15, FBXL7, FCGR2A, FCRL6, FEZF1, FGD4, FGF14, FGFR3, FLVCR1, FSIP2, FUBP3, GALNS, GAPDH, GAREM2, GATAD2B, GBE1, GCGR, GCNT1, GDF11, GEM, GLUD2, GNA15, GNG4, GORASP2, GP1BB, GPR153, GPR63, GPSM1, GREM1, GRIN2B, GRIN3A, GTF2E2, H2AC1, H2AC17, H2BW1, H4C4, HAMP, HDGFL2, HES3, HFE, HNRNPF, HOXB13, HPR, HROB, HSCB, IDI1, IDI2, IGFBP5, IGSF9B, IL17D, IL20, IL20RB, INSM1, INSRR, IP6K2, IPPK, IQSEC1, IRF2BPL, IRF7, JAML, JUP, KANSL1L, KATNA1, KCNG4, KCNJ14, KCNN2, KIAA1614, KIF13B, KIF14, KLLN, KMT5B, L3HYPDH, LAG3, LAIR2, LARGE1, LCE6A, LCN10, LDLRAP1, LENEP, LGALS8, LILRB3, LIN7B, LPCAT1, LRP3, LRRC15, LRRC38, LRRC3C, LRRC41, LRRC47, LRRC69, LRTM1, LRTM2, LRTM3, LSS, LURAP1L, LYZL1, MAP3K10, MAP3K7CL, MAPK6, MBD1, MBP, MC1R, MCF2L2, MCL1, MEA1, METTL16, METTL22, MICAL2, MICALL2, MICU2, MLST8, MON1A, MOSPD3, MOV10L1, MPG, MRPL23, MRPL40, MRPS10, MS4A10, MSANTD4, MSI1, MSRA, MTFR1, MVB12A, MYL6B, MYO10, MYO1H, NAA11, NAA38, NARF, NDST3, NDUFB6, NEU4, NKX3-2, NLGN2, NOC2L, NOP53, NOSTRIN, NPC2, NPM1, NR2C2, NRG1, NSMF, NTM, NUDCD1, NUP37, NXN, OAF, OBSCN, ODAD4, OPCML, OPRM1, OR1F1, OR2C1, OR2G6, OR4D1, OR52B4, OR5M10, OR6C1, OR6C76, ORAI2, OSBPL3, OSMR, PAIP1, PAXX, PBLD, PCBP4, PCF11, PDCD1LG2, PDE1C, PDE5A, PDK2, PFKM, PGCKA1, PGPEP1L, PGS1, PHACTR1, PHTF2, PHYHD1, PIEZO1, PJVK, PLEKHG7, PLGRKT, PLSCR5, PNOC, PNPLA6, POMC, POU2AF1, PPFIA3, PPM1N, PPP2R2C, PPP2R5C, PRAMEF12, PRKCZ, PRPF4, PRRG2, PRSS41, PRSS58, PSMA1, PSMC3IP, PSMD1, PSME3IP1, PTAR1, PTGR3, PTP4A3, PTPN5, PWWP3B, QTGAL, RAB26, RAD51C, RARA, RBMXL2, RBP7, RCC1L, RCOR3, RDH10, RELL2, REXO1, RGS12, RGS7, RHOF, RHOV, RILPL2, RIOK3, RNASE1, RNF41, RP1L1, RPL24, RPRML, RRAS2, RTL5, RTN4, RUFY3, RUNX1, SAMD3, SAMD4A, SAMD9, SARS2, SBK3, SBSN, SCAPER, SCGB1D2, SCIN, SERPINB13, SERPINH1, SFRP2, SGCD, SGPP2, SH2B1, SH3BP2, SH3GLB1, SHANK2, SHCBP1L, SHLD1, SIAH1, SIX5, SLAIN1, SLAMF6, SLC1A5, SLC22A1, SLC26A3, SLC26A5, SLC26A6, SLC26A7, SLC2A6, SLC35B2, SLC39A3, SLC46A1, SLC66A1, SLC67A2, SLC6A3, SLC9A5, SLC9C2, SMG6, SMYD3, SNX11, SORBS1, SOX6, SP100, SPAG8, SPANXN4, SPATA12, SRGAP3, ST8SIA3, STK32A, STOM, STPG2, SULF1, SUPT3H, SURF6, SV2C, SWSAP1, SYT9, TACR3, TAF1C, TANK, TAS2R16, TASL, TAX1BP1, TCEANC, TCF7L1, TCN1, TENT5C, TESMIN, TET2, TEX101, TIMM10, TIMM44, TM9SF3, TMEM179, TMEM205, TMEM215, TMEM229A, TNFAIP8L2-SCNM1, TOMM7, TRAF3IP2, TRAK2, TRAPPC4, TRHDE, TRIM32, TRIM54, TRIM7, TRPT1, TSC22D1, TSEN15, TSPAN1, TSPAN9, TSR3, TTC38, TVP23A, TXNDC9, UBR2, UCN2, UQCRQ, USP21, VHL, VHLL, VPS53, WDR37, WIZ, WNT3A, WNT8A, ZBBX, ZC3H11D, ZC3H12B, ZDHHC13, ZFTA, ZFYVE21, ZNF12, ZNF177, ZNF19, ZNF22, ZNF281, ZNF331, ZNF441, ZNF613, ZNF721, ZNF773, ZNF778, ZNF883, ZSWIM5
Column: 40246_2015_58_MOESM1_ESM.xlsx-r_5__resVSsus-Unnamed_1

Paper: PMC4705629 (part 1 of 2)
